Gene lists read by software from the paper's tables and supplementary files (Rummagene). Names were converted to human gene symbols, whatever the organism studied; row order is not kept.

Genes (14): CBS, CPS1, CUBN, DPEP1, FUT2, GTPBP10, HNF1A, MMACHC, MMUT, MTHFR, MTR, NOX4, SLC17A3, TRDMT1
Column: Table_1.DOC-0-Supplemental_Table_1_SNPs_used_as_genetic_instruments_in_this_study_9
Caption: increase of tHcy. A detailed description of the used genetic instruments is displayed in **Supplementary Table 1**  Single nucleotide polymorphisms (SNPs) used as genetic instruments in this study. SNPs, single nucleotide polymorphisms  Click here for additional data file

Paper: PMC9048023
